Paper: PMC13585325
Gene lists read by software from the paper's tables and supplementary files (Rummagene). Names were converted to human gene symbols, whatever the organism studied; row order is not kept.

Column: v1.xml-TABLE_2-Ligand_receptor_pairs_enriched_in_multiple_studies
Genes (29): ADAM9, ALOX5AP, ANXA1, CCL21, COL18A1, COL1A2, COL4A1, COL4A2, COL4A4, EFEMP2, FBN1, HLA-A, JAG1, KITLG, LAMA2, LAMB1, LAMC2, LAMC3, LGALS9, MMP7, NPNT, PDGFD, SELPLG, SEMA4G, SLIT2, SYK, THBS2, VCAN, VIM

Column: v1.xml-TABLE_2-Unnamed_1
Genes (24): ADRA2A, ALOX5, AQP1, CD3D, CD44, CDH6, FCGR2A, FPR1, GPC1, HAVCR2, ITGA2, ITGA3, ITGA4, ITGA6, ITGA8, ITGAV, ITGB1, ITGB5, KIT, NOTCH3, PDGFRA, PLXNB2, ROBO1, SELL

Column: v1.xml-TABLE_2-Unnamed_3
Genes (27): ANGPT1, B2M, CCL19, CCL2, CD40LG, COL1A1, COL1A2, COL3A1, COL4A1, COL6A3, CXCL12, CXCL6, F13A1, HLA-B, HSPG2, ICAM1, ITGB2, LAMB1, LAMC1, LAMC2, LAMC3, LUM, PLAU, SPP1, TGFB3, THBS2, TLN1

Column: v1.xml-TABLE_2-Unnamed_4
Genes (20): ADRA2A, CCR5, CD3D, CD44, DDR2, IL2RG, ITGA11, ITGA2, ITGA3, ITGA4, ITGAM, ITGAV, ITGB1, ITGB2, ITGB4, ITGB5, NOTCH3, PLAUR, PTPRS, THY1

Column: v1.xml-TABLE_2-Unnamed_6
Genes (23): ADAM9, ANXA1, BMP5, CCL19, CCL2, CCL20, COL14A1, COL1A1, COL1A2, CTHRC1, CXCL1, EDIL3, F13A1, LAMA2, LAMB1, LAMC1, MFGE8, PDGFA, PDGFD, PLAU, SPP1, THBS1, VCAN

Column: v1.xml-TABLE_2-Unnamed_7
Genes (14): ADRA2A, BMPR2, CCR2, CD44, CXCR3, FPR3, FZD6, ITGA6, ITGA9, ITGAV, ITGB1, PDGFRA, PDGFRB, TLR2

Column: v1.xml-TABLE_3-Process
Genes (12): AQP1, CD3D, CD44, CDH6, CXCR3, FCGR2A, FPR1, FPR3, ITGB1, PDGFRA, PDGFRB, SELL

Column: v1.xml-TABLE_3-Ligand_Receptor
Genes (16): ANXA1, B2M, CCL19, COL4A1, EFEMP2, HLA-A, HLA-B, LUM, MFGE8, MMP7, PDGFD, SELPLG, SPP1, SYK, VCAN, VIM
